Paper: PMC7483052 (part 2 of 4)
Source: Rummagene, which extracts columns of genes from supplementary tables. Genes are given as human symbols even where the study used another organism, and not in the table's order.

Column: 41422_2020_412_MOESM11_ESM.xlsx-Cell_type_marker_genes_of_lung-Unnamed_6
Caption: Supplementary information, Table S2
Genes (1348): TGFB1, DAPK1, RXRA, NRP2, SLCO1B1, RFLNB, ARHGAP6, ENTREP2, SNRK, VAPA, CD300LF, NALCN, PIP5K1B, PTGER3, MET, ZAP70, TNFAIP3, EGFL7, RAPGEF2, CCDC102B, EFNA5, NTN1, MTHFD1L, DENND5B, TTLL7, SESN1, GFOD1, MEDAG, ITGA1, MAST4, PPP3CA, PRICKLE1, ROBO2, CDH20, CARD11, DOCK8, VAV2, NPAS2, ABCA1, CPM, ANXA3, UNC13D, LGR6, RAPGEF1, WIPF1, SIGLEC1, VIPR2, DOCK5, IFI27, CD79B, KCNQ1, DOCK9, VWF, IMPA2, RAI14, VAC14, PCDH17, FLNB, CD9, GLIPR2, PI4K2A, HECW2, SH2B2, GUCY1A1, STK17B, HSH2D, GRB2, TPM1, PRR16, SLIT2, CLEC2D, GPR137B, PHLDB2, CCDC3, MGAT5, PRMT2IP, ME1, DENND2C, RUNX2, AK9, ITGA9, PIK3R1, SIPA1L1, ARGLU1, PAPSS2, TEC, FLT3, ATG7, MRAP2, DGKG, ANKFN1, NEK10, ATG5, PID1, SHROOM2, COL5A3, MAN2B1, MAMDC2, LIFR, PDE10A, WDFY4, MTUS1, CHIT1, PLD5, CAMK4, PRKCQ, POU2F2, COL4A1, ADARB1, NEBL, CFAP54, TAGLN, PTGR1, CYBB, PIP4K2A, CYP27A1, SCD, SLC47A1, ZFYVE26, MDM2, ABHD2, CTDSPL, PALLD, UGCG, MAP2K6, SLC38A11, KIAA2012, SPAG16, POU2AF1, COL4A5, ATP10A, CACNA1C, CD84, TRPS1, DENND2A, MS4A2, TCF7, PECAM1, CPAMD8, AFF2, DOCK3, TOX, SNX30, PRKCZ, LPCAT2, NOS1, ABCC8, PAG1, IL18R1, CFAP74, NCKAP1L, SLC26A5, ARHGAP28, CAPN2, VWA3B, GNG2, GPC6, BICD1, TMOD1, HM13, FN1, RMDN3, ETS1, SPATA17, ITGAM, CASP3, PTGIS, MAST3, RELT, BIRC3, SLCO2B1, DRAM1, SLC39A8, LRCH2, SSH2, TNFAIP8, CD163L1, TMEM132D, VEGFA, PLAT, NOSTRIN, TIMP3, F13A1, SCEL, ADAMTS1, CERK, RBFOX1, BMP1, PRDM6, CEMIP2, SEC24D, EML1, ATP8B4, SLC7A7, PCDH15, C3, SYT14, EXT1, SLC6A9, BAIAP2, SPOCK3, EVL, LAMA4, PTPRZ1, CHST9, SLC7A1, GSAP, GALNT9, CD44, TESC, BICC1, RUBCNL, TMEM170B, ALCAM, IDO1, NCKAP5, SLC2A14, DISP1, GPR157, LDLR, CCDC146, ATP13A4, ROS1, AIM2, CYBRD1, ABI3BP, OSBPL11, ARHGAP22, ESR1, THBS1, C5, RNF149, ACE, ABHD5, FAM107A, EFCAB6, XYLT1, SQSTM1, TMEM163, SNX24, ANKRD55, RAPH1, BCL11B, HP1BP3, PRUNE2, ABR, KCNQ5, STK10, TXNDC5, MGLL, FGF13, PTPN21, PLAC8, MYH11, LEO1, RUNX1, CXCL12, BID, THSD1, SDCCAG8, CPED1, SDK1, DCC, ST8SIA2, UTRN, SPEG, CD96, WDR86, FGF14, PLA2G4C, SLC4A4, ACSS3, TMEM150B, CAMK1D, ANKS1B, NBEA, TSPAN33, MCC, BNC2, DNAH2, LAMB1, DNAH6, SLC35F3, HIP1R, MECOM, FLVCR2, FNBP1, SHROOM3, ANXA4, COL1A2, FCN3, LRP4, ANTXR1, ST6GALNAC5, CNNM2, SDC2, TTC29, DTNA, RASGRP1, TACR1, BLNK, LMOD1, SLC7A5, PIK3AP1, PTPRB, TNS1, CDH1, SLC34A2, SEMA5A, DENND4A, CARMIL1, GNA15, WWC1, PLEKHH2, SCML4, ABCC4, SLC6A6, RASSF1, SUSD1, ANO3, PTH1R, KCNK13, SH3KBP1, AGAP1, SNX29, NCOR2, IFI30, IGF1, JPH2, PDGFRB, TRAF3IP3, EHD1, RAPGEF4, ATXN1, PHACTR3, LTBP2, SHANK3, FHAD1, MS4A15, AKNA, CLEC7A, LGALS3, PITPNC1, TBC1D16, PDLIM3, FMNL2, EMILIN2, SLMAP, NCF1, NFKBIZ, LTA4H, ITLN1, FCAR, CELSR1, LAMC3, SPI1, SLA2, TBC1D9, MEF2C, AFF3, MS4A7, ANKRD28, FAM3C, PHTF2, TMCC3, A2M, RSPH14, LAT, ACER3, GDF15, SCN7A, BMX, KCNAB2, PABPC4, CTNNA3, PTK2B, HPGDS, CHST11, SEMA3E, FCRL1, ABLIM1, HCK, ANGPT1, SPAG17, DAPP1, TACC1, GPR155, CD83, GMDS, DSCAM, IFNGR2, LEPR, CUX2, ARHGAP15, ADGRG3, ACER2, DDR2, CLIC5, LYN, NR2F2, L3MBTL4, PROX1, RAB31, CCDC85A, MCF2L, CA2, OTUD7B, EDEM1, FAM107B, HYDIN, CD244, PDE4B, SND1, PTEN, SNX10, AGBL4, NIBAN3, SKAP1, ACTN2, PILRA, ADRA1A, BMP2K, AKAP6, PKHD1, SRGN, PCNX4, MEGF9, LHFPL6, SH2B3, CFTR, TFEC, TACC2, BIN2, AP1S3, PRDM16, GPNMB, CNN1, RBL2, HMOX2, SMAP2, UBASH3B, UBE3D, SGCD, TMTC1, RGN, CD86, TLE1, SPON1, ADCY2, CCBE1, SECISBP2L, THSD4, MYO1B, ERC2, GNB5, GBE1, LYST, CCN1, NFKB1, DOK6, DGKD, ARHGEF38, FMN2, CCDC60, ABCA6, SLC22A15, BTK, ACTN1, HOMER1, EFNB2, IRF4, CTTNBP2, B4GALNT3, SNX8, PARP8, STAB1, CACNA1D, CADPS2, ABLIM2, EXTL3, ETV6, SEMA3A, DNM1, KMT2E, ZBTB7C, SULF1, ABCB11, CD53, SCP2, TCIRG1, ACSBG1, CCDC88C, PDE7B, COBLL1, HLA-DRA, ABCG1, HPGD, LDLRAD3, CHKA, FBLN5, EFCC1, NDST3, TBXAS1, CSF3R, FOXO3, NKAIN2, POSTN, TBC1D14, AGPAT3, MMP16, EPAS1, GPM6B, MRC2, GULP1, SLC24A4, LDLRAD4, PABPC1, ARAP1, ADAMTS8, LDB3, RCSD1, SLC36A4, CPPED1, ITGAX, MAML3, LBH, DNAI4, TAB3, ASIP, ZNF431, MRC1, NOTCH3, CLIP4, CDH13, ITGA4, NTRK3, CYP4B1, TTC39A, ELF4, RGS7, FMNL1, ADAM17, CALCRL, SLC15A2, TUT7, LRRK2, CFAP70, PRICKLE2, CPQ, SERPINE1, AK8, SORBS1, LAX1, ACSL4, CACNB2, CR1, TG, CREB5, EML5, PARM1, CTSS, RBM47, PLCXD3, SGIP1, EPB41L1, ANOS1, STAB2, SLC9A9, LIMCH1, SLC18A2, EXPH5, CRISPLD2, CTSC, NFATC2, GPSM2, RAD51B, CCDC141, C8orf34, CLDN18, RASL12, BMP6, FBLN1, CD6, LDB2, NCF2, TMEM164, TBX1, ABCA3, CTNNAL1, SMYD2, TPST2, INPP5F, TBX5, LITAF, CREB3L2, AOAH, SEC24A, TNC, ERG, AGPAT5, TYMP, ADGRL2, ADAMTS12, PDE4A, RPS6KA5, PRKCE, DOCK4, SLC35F4, DOK7, RASIP1, TBX4, COX4I2, ARHGAP10, TNFRSF8, NOTCH2, RERG, RAB44, FBN1, PGBD5, MACF1, DOCK2, USP54, GNPTAB, CLMB, PTGS1, LMNA, QRFPR, CCL5, PRKCB, NLRC5, MSI2, CD109, SOX6, SCD5, MALL, HERPUD1, PDE1C, MAP2, RAMP3, TMEM108, PCDH7, BCL11A, FAT1, SCIMP, RAP1GAP2, LCP2, MAP1B, CAPN13, IQGAP2, FAM171A1, KANK1, DPYD, SMC6, NOCT, RILPL2, P2RX4, ERICH3, OSMR, PTPRQ, DIAPH1, DNAH11, IFNLR1, NR4A2, PMP22, ITPK1, TCF4, ARHGAP44, PIK3CD, ADGB, MYO5A, CLMP, ELAPOR1, VEPH1, BMPR1A, DOCK10, MAPK1, MAGI2, FMN1, EIF2AK3, ZNRF1, UBL3, TRAF3, MLPH, MYH10, RPS6KA2, SERINC5, PDE3A, PLPP1, FNDC3B, TRHDE, LMNTD1, TGFB2, POLD1, NCOA7, SLIT3, NEDD4L, GPC5, BCAM, PIK3R3, MITF, LTC4S, NRXN1, ARFGAP3, COBL, UBE2E2, GPRC5A, RIPOR2, SCNN1B, GALC, AUTS2, PTPN13, CPEB4, PXDNL, PDE2A, COL3A1, IL1RAPL1, ADGRE5, PSAP, ALDH1A2, PTPN1, LRRTM4, HK3, CD300H, IQCB1, F8, TP53INP1, TGFBR1, HDC, OSBPL10, ANO2, SGCZ, ITPR2, HMCN1, ABL2, KRT7, ARHGAP32, PAX5, PLCB1, SEMA4A, CTSB, VGLL3, CFAP299, ITGB2, MERTK, TNFRSF1B, HSP90B1, RHEX, MALRD1, PHEX, RHOJ, PLCL1, PRAG1, PRKG1, TFCP2L1, GABRG3, IRF8, SIPA1L2, SEL1L3, ENTREP1, PLXNA4, VAV1, PDZRN3, RALGPS2, SLC60A1, TSHZ2, GAS7, IL33R, TMEM212, STOX2, SGMS1, LAT2, RP1, TBX2, KDM2B, ROBO1, KCNK3, FUT8, SVEP1, LZTS1, TXNDC11, DDHD1, KLHL29, ZNF521, EMCN, MEOX2, WT1, PTPRF, SYNPO2, ADGRE2, MYLK, ADAP1, ARSG, MED23, CFAP210, LRP1, GCOM1, MPP3, HPN, HHIPL1, CYP2E1, KMO, KIF26B, ATP8A1, FGD2, RASGEF1B, ITGB6, RXFP1, SMAD1, FMO2, MAN1A1, ELMO1, MBIP, ST6GALNAC3, LMO7, DNAH10, TTC39C, ERBB4, PLCB4, FCGR2A, CDON, EPHB1, PLXDC2, LAMA3, DUSP5, AOX1, VCAN, FSTL4, PPIL6, ST8SIA6, SCNN1A, ARHGEF26, SORT1, CUX1, DMD, P2RX1, UBALD2, STXBP5, TAFA2, PLCB2, KCNT2, FGF9, ARHGEF17, CNST, FCRL5, CYTH4, PDE4D, TLE4, TCF7L2, TEK, CELF2, ARHGAP18, ACTA2, JPH1, TNIK, SMIM35, MACROD2, EZR, VSIR, SP140, COL5A2, FLI1, DNAI3, FHL1, CSF1R, SLC43A2, PAFAH2, ITGA8, PLCE1, CRIM1, PRKD1, PIK3C2G, PCSK5, FRMD4B, ZFPM2, PRDM1, DUSP10, ADGRV1, FGD3, SIRPA, CGNL1, SNX9, SPECC1, TRPC6, VEGFC, FAM9C, RNF130, RAP1GDS1, RELN, UBASH3A, ZNF385B, CYRIA, TTC39B, VIPR1, ITK, MN1, TNFSF10, TMEM154, IQCK, KLF12, VOPP1, DENND1B, TLL1, ANKRD33B, IKZF1, PITPNA, CD37, RAB27B, ATP13A3, PPP2R2B, FGD5, FLT1, NCAM1, LAMC1, TEX2, DOP1B, CCDC50, SEC14L1, SLC45A3, DTHD1, LSAMP, SPNS2, PLEKHD1, EPS8L2, GZMB, EPS8, AFAP1L1, LGMN, CP, HMGCS1, ABCD3, MTHFD2, CYBA, MNDA, PPARG, UNC5C, CD163, APBB1IP, PCSK6, LAPTM5, PLD1, TMEM132C, GRK6, NR4A3, ADCY5, SLCO2A1, MMP19, EMP2, LPCAT1, DSTN, PTPN9, ARL15, ADGRF1, MBP, STK39, RASSF5, NLGN1, DMXL2, SETBP1, TUFT1, ANXA2, CNTN4, DEPTOR, SLC11A1, ALDH2, IL12RB2, TENM3, FRMD4A, ENPP3, KIAA1671, CACNA1H, RTN4, RGL1, PPP1R14C, STX3, GASK1A, FLT4, PITPNB, CD22, MEIS2, ZEB2, TMEM268, LRRC1, CIITA, BLK, SLC6A4, EPB41L5, PKHD1L1, SEMA6A, CBFA2T3, KCNB2, SOX5, DCN, MTSS1, DENND3, STK38, NKD1, HDAC9, ABCA9, RGS9, MCTP1, NELL1, SYNDIG1, DNAH7, EDNRA, PLCG2, ITGA2, PACRG, GALNT18, GRAMD2A, GBP1, KCNMA1, ATP13A2, DNAH9, ANGPT2, RTKN2, PIK3CG, SLC8A1, ADGRD1, GPCPD1, TRAF1, HHIP, TNFRSF13B, MANBA, BMPER, NDRG4, GPC3, PPP1R12B, TNFRSF17, HS3ST2, RSPO2, FGF12, GRAMD1B, COL4A3, IGFBP7, SULF2, ANK3, MIDEAS, LLGL2, CD4, DPP6, INPP4B, KLRK1, SHANK2, RGS6, ADGRF5, HOPX, KLRB1, TRPM2, ALOX5AP, THEMIS, IL15RA, PDGFRA, ABTB3, DNAH5, RGS1, ARHGEF3, PTPRJ, ARHGAP24, ZSWIM4, KYNU, CSGALNACT1, GLIS3, PKD2, PALS1, TMC5, PDZD2, CALD1, IKZF3, DENND4C, ITPR1, ERN1, MCUB, HLA-DPB1, DGKH, LPL, ARMC3, HIF1A, PIK3R5, TRAM2, PTCH1, RGS2, DAB2, SH3GL3, IL16, EYA2, NID1, MYOCD, STAT4, TEAD1, FGR, STK17A, GALNTL6, FRMD3, BCL2, ELL2, KAZN, RELB, RFTN1, ETV1, COL4A6, EBF1, ADA2, SFTPB, LPP, COL5A1, ARHGEF10L, ARHGAP42, ADAM19, ANKMY1, KLHL6, SOD2, ADH1B, CDH6, NFKBIA, CYFIP2, EML4, GCNT2, PTPRC, EGFLAM, ATP6V0A1, KIF13B, COL6A3, LRRIQ1, MCTP2, TNS3, BOC, PKDCC, CFAP44, ZC3HAV1, MAGI1, SASH1, PDE7A, PIEZO2, PTPN14, PTPRS, MS4A1, SYNE3, PODXL, CEP126, MLLT3, HVCN1, GAB2, EAF2, KIT, TBC1D8, TGM2, CLCA2, CAV1, C7, PSTPIP2, PIK3R6, ETV5, HSD17B12, DES, ATP2A3, SCN9A, GPM6A, FTL, ABCA8, ADAM23, TTN, TMEM131L, CACNA2D3, SEMA4D, MINK1, FILIP1, THSD7A, BCAS4, NPAS3, MYRIP, FCER1G, SH3BP5, NLRP3, PRG4, PDLIM2, NTNG2, MSR1, GATA6, MAP3K14, RAB11FIP1, ACTG2, RBPJ, FGF7, SPOCK2, MME, NIBAN1, CFAP46, ARHGAP29, SPEF2, HPSE2, DNAH3, KITLG, LAMA2, FAT3, GRAP2, PDGFC, INPP4A, RRBP1, BANK1, RNF150, CPA3, SEL1L, SYN3, SLC16A10, LHB, SYBU, KALRN, JCHAIN, IRAG1, GLCCI1, CPVL, ALDH3A1, CLNK, HIP1, ARHGEF28, INPP5D, GUCY1A2, PTPRM, ZMYND8, ASTN2, ZMAT4, AP1B1, NEGR1, SLC7A8, STON2, GALNT17, EHBP1L1, LTBP4, CDK17, SFTPC, LIN7A, FGFR2, MYH14, COTL1, PPM1H, RYR2, CYYR1, FYB1, ST6GAL1, COL6A6, LIPN, MAP3K1, ABCC1, LRRFIP2, LPAR1, DKK2, PLEKHG4B, OLR1, LIMA1, ARHGAP20, SMAD6, CYTIP, IL21R, DAPK2, CCDC88A, MAGI3, IQSEC1, AGER, ZNF331, TC2N, SPIDR, DISC1, NDE1, TLE3, BMPR2, CD74, SYK, DYNC1I1, SGPP1, GNAL, PLXNC1, SLA, MAPK6, KCNH3, SLC11A2, PALD1, BMP5, NEK11, ZSWIM5, TXK, PDGFD, ATP11A, PTPN22, SHTN1, ZBBX, CA8, STXBP6, SCARB1, RASGRP3, MCF2L2, HTR7, SORL1, PREX1, STAMBPL1, TRABD2B, ENG, ICAM1, ZNF423, NAV2, COL12A1, MRTFB, AZU1, SYTL3, BCAT1, LMO3, KCNAB1, NUGGC, NKD2, RUNX3, LAMP3, WWC2, SPATS2, COL6A2, P3H2, TANC2, RBPMS, TP53BP2, TTC7A, ST3GAL5, NRG1, PRKCA, LCP1, TSPAN5, DACH2, RNF220, ALOX5, C1QTNF7, SAMSN1, TMEM232, SAMD4A, BLVRA, VWA5A, DYSF, SEMA3C, SLC16A6, ITIH5, ADAP2, SLCO1A2, COL4A4, VWA8, NEK6, DRC3, FARP1, SEMA3B, FCMR, CD247, MMRN1, CFAP43

Column: 41422_2020_412_MOESM11_ESM.xlsx-Cell_type_marker_genes_of_heart-Unnamed_6
Caption: Supplementary information, Table S2
Genes (1433): CLMB, RPS6KA5, SKI, CNN3, NCKAP1L, BAIAP2L1, RBM24, SELP, IRAG1, FADS1, RETREG1, CHST9, BCL11B, DERA, RRBP1, PEPD, NRCAM, ZSWIM6, SH3GLB2, SGIP1, ADAMTS1, SYTL3, ITGA9, DIAPH1, FHOD3, AFAP1L2, RASGEF1B, ITGA6, TBC1D22A, REL, MYH10, ACTC1, CD44, TSPAN11, C1QA, NUAK1, ARHGAP39, WDR72, HPGDS, PGBD5, COL14A1, SLC22A3, ZAP70, CLEC12A, SIK2, MAN2A1, CCDC3, SIPA1L1, GRIK3, FABP4, IGF1, PTPN22, PACSIN2, FGF1, LIMD2, SLC22A15, PLLP, POU2F2, ITGB8, MYRF, CPVL, ZNF385D, B4GALNT3, GPC3, CD163, ENOX1, NR2F2, JAM2, ACACB, NKAIN2, MCTP2, FUT8, BCL2, CYYR1, SLC43A2, SHANK3, TMEM120B, TTC39C, AK5, ITGAX, TAGLN, ATP2B1, CD53, NLRP3, RASGRP1, COL4A1, HECW2, LARGE1, ZNF804A, IQSEC1, BCL11A, LRFN5, DES, SLC44A1, SLIT3, CREB3L2, ADRA1A, RETSAT, NTM, BTLA, EYA4, UBE2J1, KALRN, WDR86, SDK1, PDK4, SH3D19, NRXN1, MYH6, CD226, COBLL1, MITF, TRMT9B, NWD2, AP2A2, GULP1, SYNE2, FYB1, DAPK2, ABTB2, CSF1R, ANKRD1, FREM2, CLMP, C7, NCEH1, ROR2, SH3KBP1, THSD4, TIMP1, TACC1, KAZN, CD6, ATF3, FRMD1, ANP32A, FGF9, TRAM2, TNFRSF13B, HM13, ACSL4, NCF1, PIP4K2A, GIMAP7, EAF2, ATOSA, MAMDC2, ARHGAP18, SSH2, RYR2, JAKMIP2, SLIT2, JPH2, TGFBR3, DEPTOR, EPB41L1, BLNK, RTN1, COL6A6, TRIM55, RASGRP3, SPON1, TBC1D9, ITGA4, HIP1, RPS6KA2, VCAN, PAG1, ADGRD1, PLPP5, CACNA1H, CLSTN2, SEC14L5, PSAP, ENPP2, KCNK13, NLGN4X, ATP8B4, NEK1, TMEM182, TRPM3, HDAC9, XKR4, PLXNA2, LMO7, ALPK2, ABCC8, KIF21A, RASIP1, CD9, NKD2, PREX1, DGKD, ADCY4, DNAJC6, ELMO1, C2CD2, CHST15, VWF, PTEN, HTR7, ADAMTS12, RNF220, IL16, LIMA1, CDH5, CCM2L, TRIM58, GRIK2, ATP1A4, UGT8, GRM7, SLA2, ERBB4, ERGIC1, DGKG, RNF144B, LGALS12, RUBCNL, SND1, FAM107B, TNNT2, MERTK, SLC40A1, EDIL3, NIBAN1, GALNT17, AQP7, STK10, KIF13A, KDM4B, EDA, OBSCN, PECAM1, CCSER1, WTIP, SLC4A4, ADGRE5, EMILIN2, PTPRS, PACS1, TNFRSF25, SPOCK3, ABLIM3, NUDT4, RABEP2, RAB11FIP3, RALGPS2, FGD3, PLAAT3, METAP1, ROBO2, UBAC2, PIK3R3, SLC24A3, PNMA2, DENND4A, TIAM2, TPM1, SEL1L, EYA2, EML1, RAB30, SMAP2, PPARGC1A, BIN2, TENM2, LMNTD1, DPYD, ARHGEF7, MDFIC2, PRDM16, IFI27, ZC3HAV1, PDE4B, RPH3AL, TRAF3, KIF19, SKAP2, SCNN1B, PDGFD, PDZRN3, SLC38A11, MYPN, CD247, SORCS1, LCP2, CTSS, NRAP, NBEAL2, MYLK, PFKFB1, MS4A6A, PRX, PDGFRA, OSBPL10, ARHGAP31, CDH1, TBC1D16, ABCA8, VGLL3, SCUBE2, MCTP1, GPC5, FCMR, ADAM23, ARHGAP4, SASH3, MN1, ACTA2, SEMA3E, GRB2, TLE1, CLCN2, SLC9A9, GRAMD1B, SORBS1, PLEKHB1, ABCC3, LPL, AOAH, MYL2, GMDS, EVA1C, PRDM1, HPSE2, BANK1, EGFLAM, EFEMP1, CALCRL, FCN3, ABCA10, CARD11, ANXA1, CACNB2, REEP1, AFAP1L1, PLEKHG2, ARAP2, GNG2, PKHD1L1, CMYA5, HCN1, STK32A, UBALD2, USHBP1, PMP22, HACL1, GHR, VSIG4, CPM, SEMA4A, GRIA1, SEC24D, CUX1, ID1, FOXO3, TNIK, SLCO2B1, HLA-DPA1, LDB3, SUSD6, RESF1, ACSL1, PMEPA1, PALM, GFOD1, TMEM44, CBFA2T3, OLFM2, PLEKHG1, CKMT2, ZNF536, PACRG, PCSK6, SLC6A6, ABLIM1, COL28A1, BMX, TMEM178B, SCIMP, PNPLA7, SLC26A4, COL5A3, PALLD, ECHDC1, FLNB, RGL1, GPM6A, ENAH, SULF2, CACNA2D1, ACVR1C, ITGB2, DTNA, STK17B, POPDC2, AKNA, BNC2, TNFRSF10B, MAN1C1, NRN1, TMEM156, STK35, MAGI1, LVRN, CSRP3, ST8SIA2, CHL1, PACS2, GNA14, TNFRSF17, SLC16A6, IL1RAPL1, GPM6B, ABTB3, FCRL1, NAALADL2, EIF2AK3, CHST11, ANGPTL4, TSHZ2, CTNNA3, SH2B3, LONRF2, NT5E, GEN1, HMCN1, EDEM1, EMCN, ATP8A1, FMO3, LMNA, SRCIN1, DCN, DOCK2, CORO1A, TXNDC11, ZBTB46, BCAR3, FAM53B, ATG7, LAPTM5, AFF3, EPHA4, RBM20, ACER2, SLC7A8, IGSF11, IGFBP7, LPAR1, NLRC5, SECISBP2L, HVCN1, CD82, FHL2, PPP1R14C, CMKLR1, SULF1, ACSS3, CDKL1, DDHD1, CTSC, ARHGAP42, PCDH17, C3, FAM81A, SH3RF1, SUSD5, MGAT5B, MPZ, BIRC3, EXTL3, LTBP4, DDR2, TBXAS1, DOCK6, PILRA, FGD2, CECR2, KCNQ5, WNT9A, PLEKHG3, KLHL3, CSGALNACT1, ADAM12, CD4, PLEKHA7, EPHB4, ERG, TP53INP1, TXNDC5, RFTN1, NRROS, HLA-DRA, SORT1, DNAH11, PPP1R12A, NCOR2, SGCZ, SLFN12L, KCNK1, ZNF608, TRIM9, TXLNB, RAPGEF1, RNF149, CAB39L, DAPK1, RGCC, LIPE, CD96, LDB2, F5, RUNX1, ADGRF5, EFNB2, MEDAG, FBXW7, SCML4, MSI2, CIITA, MICAL2, MCC, TGFBI, SCN3A, ITGB4, CARS1, GRAP2, ASPN, PAMR1, NEO1, CCDC88C, KIRREL3, TEK, SIGIRR, FAM241A, TNFRSF1B, ADCY5, KIAA1671, CASP8, DAAM2, ADGRL4, PRKD2, TPM4, INSR, NCAM1, PRUNE2, EPHA3, ECM2, DIPK1A, FMNL1, PPP1R3A, CYTH3, IPCEF1, ARHGEF1, MBP, AGAP1, SDC2, GALNT18, FOS, KLHL4, TOX, NUP210, ANKS1B, RCSD1, MRC1, TJP1, PKP2, CYTH1, TNFRSF11A, PCDH15, DAB2, SLC15A2, EVL, RBPJ, MS4A7, CNTN4, EMB, EYS, PIK3R5, GRIN2B, PLXNA4, PID1, SPAG16, THEMIS, NCMAP, GRK5, FBLN1, RNF150, RRAD, AKAP6, ADARB2, TMEM117, CPEB1, FAM13B, ARHGAP44, PEX5L, ST8SIA4, COL24A1, ADAMTS9, GAS2L3, TECRL, FRMD4B, TBL1X, LRIG1, PAX5, MMP19, ALDH1A1, CYP7B1, MEOX2, EPS15, IL1RAPL2, ENTREP2, DUSP5, MALRD1, PLIN1, PLCXD3, ADH1B, ADK, RBM47, CD244, MLLT3, RCAN2, FAM135B, CDON, SPARCL1, CGNL1, LRMDA, MCF2L, FAM13A, SLC25A25, SCARA5, NTNG1, HUNK, KCNT2, ARRB1, SYK, TP63, AFF2, DGKB, FNBP1, FILIP1, CRIM1, LRRFIP1, ADAP2, PGM5, CDCP1, NFASC, CD22, GPC6, TRIM63, ARFGAP3, KCNAB2, CARMIL1, NCKAP5, PYGL, BCAS1, PLXDC2, PLCB2, SETBP1, L3MBTL4, MBNL1, EGFL7, KIF16B, TGM2, DIXDC1, SNX9, ETS1, SH3BP4, IRS2, ENPP1, SWAP70, RASAL3, KLHL29, CSAD, NPPA, PPP1R9A, VIT, SOX6, CADPS2, FRMD8, WIF1, KLB, GRIN2A, ABLIM2, CDK19, PDE4D, COL5A2, DYSF, CCBE1, WWC1, KCNK12, DOCK5, COL18A1, SPATS2L, ITK, PFKFB3, NUGGC, BICC1, PRG4, SEL1L3, AGBL4, CSMD2, PCOLCE2, XG, LYVE1, LMO2, CDH7, SP140, SNCA, RASGRF2, KCNJ3, COL6A5, APOL6, CDH13, ITGA1, HSPA12A, CNTFR, PDE3B, CCDC50, ROR1, NTN1, ITGA7, FCGR2A, IDH1, CCDC88A, MYH7B, MGLL, PRCP, GABRE, CFTR, GUCY1B1, GSN, KLF6, LMOD2, NRP1, TOP6BL, VEGFA, TACC2, PAPSS2, ANO2, SH3PXD2A, FOXP2, COL1A2, GPCPD1, CPT1B, VIPR2, GRAMD2B, FIGN, RASA3, SHISA6, GCNT2, CNTN1, TNNI3, MEF2C, INPP5F, LGMN, AP1B1, NPAS3, LIMS2, FLT1, F13A1, PAPPA, S100B, CD200R1, PTPRU, GRIP2, FCHSD2, MLF1, SEMA4D, DNAJC1, SEMA3C, NLGN1, DIP2B, PTK2B, COL6A3, ANXA3, JCHAIN, TESC, TGFBR2, ZNF385B, ITGA8, ARHGAP15, ENG, INPP5D, FRAS1, RBPMS2, UVRAG, DOCK10, RAMP3, IL4R, DSTN, TENM1, ZFAND5, FRMD3, SPRED1, CREB5, GLDN, KANK3, FCRL5, ST6GAL1, TMEM131L, SOX10, GPD1, ESR1, SLC5A7, GASK1A, JAG1, MNDA, FGF12, CPPED1, VSTM4, WFDC1, SCN9A, TCF7L1, ZFP36L1, CD37, MSLN, STK4, TEX26, H3-3B, VAV3, SOX5, WDFY4, PRAG1, TVP23A, CCM2, FLI1, CNN1, DOCK3, MMP16, PLVAP, ARHGEF26, CD163L1, PPP2R2B, SNTA1, PPM1L, CD209, NPR3, ADAM19, NFATC2, MYL4, PLEKHG5, IGFBP5, STAT4, PPP2R3A, ST6GALNAC3, RGS9, GPHN, PRKAG2, MAST3, HIP1R, ZMAT4, CYFIP2, TRIM54, MTUS2, NRXN3, SGK1, ANKRD11, ACTG2, RALYL, DTNBP1, CNNM2, CD74, FAT3, NDST4, GPT2, LGI4, ARHGAP20, PLP1, CACNA1A, COBL, CA12, SFMBT2, BACE2, TNNT1, TMEM132C, PTPRF, ABCC4, TMEM108, SMC6, FMN1, ARSG, SPTBN5, PALM2AKAP2, SAMD3, TRAF3IP3, VAV1, CD84, C1QTNF1, CD47, KIF25, NDST3, SYNPO2, CMIP, MYRIP, PLCG2, KHDRBS3, SIGLEC1, TNFRSF21, CACNA2D3, MARK1, LAX1, CDH2, CCDC102B, NHSL2, SH3TC2, FLT3, CDH3, TBX5, IL21R, KIAA1755, PDE7B, CADM2, SAMSN1, MEGF10, PSTPIP2, NOTCH3, ARHGAP21, RASSF1, MVB12B, PDGFRB, VAV2, LRRFIP2, BLK, BTNL9, TXLNG, SKAP1, FOSB, FGF14, EPAS1, MAP3K20, SIRPG, GLCCI1, PLCE1, PARM1, TTC7A, EZR, PTGER3, DMXL2, KCNAB1, GRIA2, GLIS3, ITPKB, CD38, PGD, SPOCK2, PRTFDC1, ETS2, UST, CD55, RUNX2, BMP2K, CPXM2, PABPC4, NRP2, ANKRD44, EBF1, ARHGAP6, PDGFC, EIF4G3, CASQ2, PARP8, DOK7, PCCA, GUCY1A1, CYB561A3, HLA-DPB1, PLIN5, MEGF9, SCARB1, DNM1, SNX24, POU2AF1, CIDEA, MAPK4, CAMK4, STON2, MAST4, OAF, PRKCQ, SLC36A2, CEP85L, PPP1R16B, TMEM154, TNFAIP8, CELF2, SEC14L1, SMOC1, SLC16A10, ALPK3, GFPT2, TPST2, EBF2, STK38L, STAB1, NCAM2, SPATS2, ANO1, FGD5, ST8SIA1, LAMC1, IP6K2, EMID1, UNC5C, TMCC3, KIAA1217, ADAMTS2, ATP2A3, LPIN1, ARL15, PSTPIP1, TRDN, TLE4, KLHL6, SEC24A, ASTN2, FAM3C, INPP4B, ADIPOQ, TRABD2B, OSBPL11, CNKSR2, LBH, SMIM35, FNDC3B, SYNDIG1, RAP1GDS1, BICDL1, LMTK1, ITLN1, TCF7L2, USP28, LCP1, PPARG, SCN8A, TBX20, AMD1, SHC4, POLR2F, CRACR2B, PAM, FMNL3, PKP4, SPIRE1, CRISPLD2, RAB31, ELK3, SGCG, HOMER1, PPP1R12B, CYBB, DLGAP2, DIPK2B, RUNDC3B, SORL1, SLC8A1, APBB1IP, CYRIA, STARD13, ADAM18, ARHGAP22, TBC1D14, NET1, SERINC5, LURAP1L, BMP6, CEMIP2, ARHGEF10L, IMPA2, RBFOX1, ARHGEF15, SEMA5B, NRG3, PTPRM, NEURL1B, ALDH1A2, MAN1A1, ARAP3, TTLL7, RAPGEF2, ARHGAP24, ACSS2, FA2H, PYHIN1, TSPAN5, TMC8, PDLIM3, PDE3A, LPCAT2, RELN, ACTN4, CLEC2D, RERGL, ACTN2, GPR155, CPED1, MYLK3, ATRNL1, FNDC3A, SORBS2, TRHDE, GATM, ANTXR1, PTPN13, TBC1D10C, STAMBPL1, SLC1A3, SCN5A, SRGAP1, MAST2, FBN1, LIMCH1, BCHE, PDE2A, IFNGR2, TLN2, LRP11, SPTBN2, ABCA6, PKD2, LRRTM4, ZEB2, PTPRB, SYT1, GALNT2, NOTCH4, PTPRC, NEBL, PLXNB3, IQGAP2, NDRG1, ANKRD28, CCDC69, SLAMF7, DENND5B, ATP10B, EML4, ERBB3, SLC7A10, CDH4, RAP1GAP2, SMAD6, GNAI1, EFCC1, ATG10, ART3, LPCAT1, VWA3B, PCDH9, INPP4A, LTBP2, TEC, ABCC9, ZBTB7C, KANK4, SRGN, IKZF1, DCLK3, PRKG1, GALNTL6, SCD5, STOX2, CSRP1, PDE1A, CP, FBXO40, EPS8, SCN7A, MDGA2, ATP2A2, CMTM8, PCDHAC2, RHOBTB3, LGR6, XYLT1, PLCL1, MTSS1, PSMA1, LAT, KYNU, RNF217, GUCY1A2, LAMA3, RGS6, FRMD5, HACD2, HSH2D, IQCB1, EFNA5, NOVA1, SGCD, SAMHD1, SPEG, HS6ST3, SORCS2, NCOA3, SLC12A2, KANK1, FILIP1L, TOX2, PAPSS1, ANO6, SIPA1L2, FBXO32, HEYL, SVEP1, SYTL5, NETO2, DSP, HTT, ITGAM, BCAM, ABI3BP, CLCN5, KCNMB4, PLSCR4, PDE10A, TFEC, SMOC2, EEPD1, TSPAN33, IGFBP2, MAL, PTPRJ, ARHGAP45, NDRG4, EFR3B, IL7, ACTN1, AFDN, ANK3, ABCC1, LAT2, PODXL, HERPUD1, CD1D, DRP2, OTUD7B, RAB27A, SPECC1, THBS2, CPAMD8, ST6GALNAC5, DAPP1, ALDH1L1, ST3GAL5, SLC11A1, SLC44A5, SESN3, TSPAN15, NXN, WNT9B, ARHGAP10, ADGRL3, NEXN, COL3A1, MAGI2, TMEM132B, BCAT1, FKBP5, CD79B, GAB2, GCOM1, ANO4, TUT7, THSD7A, PTGIS, TRARG1, HCK, RBPMS, TBX2, SYT14, AOX1, STUM, CYTH4, RIPOR2, KCND3, VEGFC, LDLRAD3, CACNA1C, ETV6, SNTG2, PIP5K1B, MPP7, FRMD4A, UBASH3A, CYTIP, ANKRD12, ESR2, IKZF3, MAP3K1, NGLY1, ALDH1A3, HLCS, PTPRZ1, STK17A, DOCK8, SP110, ANKRD33B, PRKCB, MZB1, NTF3, ARHGEF17, DLGAP1, FBLN5, CD86, PCDH7, NTRK2, SH2D3C, MYBPC3, CLEC7A, MLIP, KMO, MS4A1, LYN, PAWR, LMOD1, DMD, IRF4, SIRPA, ATP10A, ABCA9, ARHGAP25, LPP, BACH2, FAM117B, ITSN1, KCND2, RABGAP1L, P2RX1, ERN1, PRKCA, GDPD1, CDH19, MAG, F8, PLIN4, CCDC85A, BICD1, MYH7, UBASH3B, NEGR1, PIK3AP1, UBA2, CLIC5, CCDC141, SRL, NEDD9, PIK3CD, RNF207, PITPNC1, NTRK3, FSTL5, ADGRG6, COTL1, GFRA1, CD83, CORIN, ACER3, TRPS1, ADORA2B, HAS1, PDE1C, GAS7, MYH11, GPAM, KCNMA1, COLEC12, PDLIM5, ATF7IP2, PLEKHG7, PXDNL, PLXNC1, SLC7A5, TENM3, SHROOM2, RALGAPA2, RGS5, WT1, SLC35F1, SNX29, CLDN11, TSC22D1, CLMN, MSR1, TGFB1, ADA2, FMN2, CPE, LPIN2, DOCK9, MECOM, SLC38A2, ELL2, CAMK1D, CSMD1, PDE5A, KCNH8, PRIMA1, MACROD2, ADGRB3, SEMA3B, SYNE3, KSR1, PTPRQ, GPR176, RAD51B, SYT9, TNC, PLCB4, UPK3B, TPCN1, WNK2, SNX2, ARHGEF10, LYPD6, TNS3, SLA, WIPF1, ASB18, CNIH3, SLCO1B1, MAN2B1, TESK2, ALCAM, LEPR, ADAMTS19, FMO2, CADM1, TTN, SLC2A14

Column: 41422_2020_412_MOESM15_ESM.xlsx-DEGs_in_bulk-seq_data_of_lung-Unnamed_1
Caption: Supplementary information, Table S6
Genes (966): CBLC, SERTM2, EDN3, PCDH18, RHOV, CRELD2, ERRFI1, THAP9, GNLY, HLA-DPB1, ADAMTS9, PDCD1, ATRNL1, PALD1, MCF2, BICC1, PRKCG, NAALAD2, CLDN5, RBBP8NL, RAC2, LCN2, LHX8, BEST2, CYP26B1, ERCC4, FAM162B, CCDC69, TMEM178A, FBLN7, CAPG, FKBP5, DOCK9, FBXO41, TEX12, ADAMTSL1, CXCL6, KCNMB3, TREML2, COL11A2, GRIP1, SGIP1, MYCL, NLRP3, GNG3, ALPL, KLHL6, PLA2G2D, PAG1, FHIT, PLAAT4, BATF, HSH2D, RPP25, MAP2, ABCC9, TP73, TUBB4B, COL2A1, PLA2R1, PRKG2, SIT1, SLC7A6OS, KRT4, HOXB8, C6orf15, VWA1, RPS6KA6, IL1B, CIMIP2B, OXCT1, SORD, CSF1, VMO1, RGS19, EGFL6, ZNF100, CMBL, ITIH4, SLC35B4, GPM6A, ASB2, PPM1H, TNNI2, SYNGR1, SPON2, MYO3B, PDLIM4, AKR7A2, AASDH, DKK1, CLDN4, ENPP2, ITGB8, CYP1B1, EGLN3, CIB1, ABCA6, CCDC40, PMS1, MKX, ALDH3B1, DHDH, CIB2, COL14A1, PLIN4, NTN1, POSTN, PTPRJ, CD5L, RAPGEFL1, ITGA9, KIF20B, CIART, LINGO1, ZNF215, CTSD, IFT172, PVALB, PGCKA1, ENPP3, LRTM3, SLC2A6, SLC1A4, PPP1R1B, SCAND3, CHTF18, CXCL1, WSCD2, P2RY1, ST8SIA6, TBX5, CROCC2, FABP3, UCP2, DDIT4, ADAMTS4, KLF9, ANGPTL3, NWD1, PLPP4, CD52, GREM2, MXD3, FMO1, TPRX1, HAUS3, OSM, TYR, NID1, PKD2L1, IL6ST, TARM1, PTGS1, ETAA1, ELOF1, HMGN5, ANO5, LEPR, AVP, ANKMY1, FAM13C, SERPINI1, SERPINB13, LTB, TAL1, STAB2, ARID3C, SIGLEC1, KLF15, HPGD, SPATA22, SRXN1, MEIS3, CBARP, NEK6, SYT8, ZG16, MZB1, MOV10L1, CCDC24, EFR3B, PDE6C, CCL28, GPIHBP1, RPL37, CD274, PDZD4, ADAP2, PALM2AKAP2, GDF15, TGFB2, SLPI, HS3ST2, SLC43A2, TMPRSS6, CCDC3, CIMAP3, ODAD3, GASK1B, FBP2, FAM184B, FAM3D, LKAAEAR1, FCGR2B, C11orf16, CADM3, IQANK1, SYTL5, SPC24, IGSF10, LIFR, LIN7A, RUNDC3A, ATOH8, STRC, FCRL6, GM2A, LAX1, TRIM69, CEP152, KREMEN1, RASGRF1, NOS1, CATIP, MLANA, PTK2B, TSPAN11, IGFL3, GRIP2, ITGB7, ECM1, CFAP57, DOK5, SLC7A5, CETP, ENPP6, FGF11, LIPA, ATP10B, SERPINA3, BTBD9, CBR3, KCNV2, PTPRCAP, OTOA, CYP2B6, SYNM, KIF18A, GCNT3, PRKCE, CPAMD8, CAPN5, SH2B2, JCHAIN, ADGRB3, CYP2S1, ST6GALNAC1, RWDD3, FAM216B, VSIG10L, DPY19L4, KCNH2, WNT7B, PREX2, CACNA2D3, DAW1, AGTR2, MRGPRF, SLC29A3, IGIP, LRRC74A, KIF6, TSC22D3, WASF1, GBP3, CCN5, SPATA33, FAT2, EMP3, GDF5, SLC26A3, MSI2, KIAA1755, MTX1, MT-ATP8, ADAMTS5, PJVK, RASSF9, VDR, PSCA, TRPM6, PRTFDC1, B9D1, REELD1, SLC30A6, CAPS, CTSB, CRHBP, FREM1, XPO4, TNFRSF6B, CD22, ADAMTS12, B4GALNT4, DEFB125, KLHL13, RALGPS2, GFI1, SRCIN1, RBM38, KCNMB4, CSTB, SLC25A25, DACH2, ANKEF1, MARCO, AK1, TRIM72, GCNT1, DRC2, NEURL3, PRR29, CRLF1, ROBO2, OPRL1, STAP2, ARHGAP29, CNN1, SELP, HIF3A, IFI44, BCL3, RIBC1, IFT70A, PIERCE1, KCNJ11, IGSF6, FBXO40, NECTIN4, NCAPG, RSPH1, CCL11, LAMC3, FSTL1, PPEF1, PFKFB1, KIF19, FABP5, FAM167A, PTPRG, RFLNB, FAM76B, LAMP5, PITPNM1, CACNA1G, CRIPTO, RPAP2, RIMS1, SDF2L1, WDR90, GLIS3, SRSF12, FNDC7, PTN, FOXA1, PLEKHA6, CYB561, LSP1, LY6L, MRLN, HTRA3, ELFN2, AGR2, LRRC10B, RFTN2, ATP7B, DBF4, TPPP3, SIDT1, CR1, TLL1, CLDN3, ALDH1A3, RALGDS, SLC6A7, IRF1, GALNS, WDR27, KRT23, SLC27A2, SNX16, GRM3, IRAK4, KLRF1, ZBTB42, GIPC3, MMP8, MYOM3, FBXO16, GPR20, SPATC1L, ADARB2, NFASC, GPM6B, GIPR, LRRC26, KRT80, ULK4, SELE, PDZK1, CIMIP2C, EMB, ZDHHC23, CRACR2B, SLC29A4, CACNG4, OMD, LAMB1, SPEG, SOCS4, FCMR, THEM6, TWIST1, FBLN2, DMKN, CYP27A1, NPTX2, DNHD1, CD68, ATP2C2, MPZ, CCKBR, DNTT, COL28A1, FTL, ATAD2, WIF1, RTKN2, IFI27, CALB1, CLMN, SOX2, CTXN1, ZNF816, PTGES2, FAM181A, GMDS, PKLR, SRL, MUC5B, MDH1B, WFDC2, CRACDL, CIROZ, ALX4, CLUL1, KATNB1, MMP9, TPSD1, PDE8B, STYXL1, PDK4, SPATA9, PXDNL, PIP5KL1, HGD, IFT122, BCL11B, LYPD6B, ZNF180, CHST2, SLC45A3, LBH, PALS1, CYGB, TCAP, KCNE4, CRABP2, PTPRD, AGXT, FUT3, GPR82, TLCD1, ADGRF3, CCL20, TRPM5, DCDC2, HERC5, KCTD3, VAT1L, TMEM266, HDAC9, GNA15, ASPN, SPTBN2, CHRM2, TNFRSF19, ADA2, KRT27, ESPN, IFI30, PIK3R1, AFF2, SCGB2A1, IGF2BP3, IL7, HTRA1, ESM1, KLK10, GALNT6, RBM24, LRWD1, GFRAL, TOMM20L, CHIT1, CA6, CIMIP5, VNN1, GCNA, ITGB2, DGKG, MYOZ1, BCAS4, ANKRD45, FAM110A, SYT6, MFRP, NET1, CLK4, DES, FA2H, IFIT3, SCEL, LOX, USP53, ACOD1, KLKB1, GRAP2, SLC37A2, RAB44, SLC52A3, INKA2, AMHR2, CFAP90, RNF212, ANKUB1, LPIN2, MATN3, BHLHE40, ADORA1, RGCC, ADRA1D, HEY2, BASP1, HES7, TRPC6, SLC16A10, NRSN1, ENPP1, MDK, BPIFA1, HTR2A, RAB6B, ZNF518B, CCDC150, SH2D1A, LAD1, C1orf210, IL20RB, LAMA2, DHH, PPIP5K2, AQP3, SLC38A8, EYA2, SLC22A31, DYRK3, SORCS2, CCDC157, ADCY5, SAC3D1, GADD45A, REV3L, LRRC73, IL4I1, MMRN1, KLHDC9, KIF1A, PRSS35, PURG, MYBPC1, CSPG4, KRT24, ELF3, SLC44A4, CST6, OSR2, DTX4, SACK1E, APOLD1, MAGIX, TMEM54, SCIN, KCNT2, CIT, MLEC, CUEDC1, CLDN10, SOCS3, NICOL1, MEST, FOLH1, DCSTAMP, CLHC1, MESP1, AEN, ACSF2, PDE7B, SFRP5, GPR84, SHOC1, RBFOX3, TSPO2, RHOH, SBK2, SVEP1, SRPX, RBMS3, P2RX1, SLC30A2, HECW2, AS3MT, LYNX1, PRR7, PON3, DMBT1, TREM2, BCL11A, SLC31A1, RESF1, EPHB1, UNC5CL, ZNF331, LTF, SASS6, NCOR2, CENPC, SLC25A15, FOXJ1, LY9, EPHA2, YAF2, CCDC134, CDKN2D, CNTN3, ASTN2, NTAQ1, DNASE2B, NTF3, AQP4, TRPV6, SGPP2, KIF26B, IFT22, LDLR, MDGA1, STEAP4, LAG3, CD24, C22orf23, SH3GL3, NHSL3, DZANK1, PTPRR, MAP1A, UACA, RAPGEF5, FBXO27, ELAPOR1, RPL7A, GPR68, DEGS2, FAM171A2, EFCAB11, SLC16A6, SIX2, QRFPR, ZYG11A, PIK3R3, SNTG2, MYOM2, DDX60, UCHL1, SSX2IP, GALNT9, AACS, SLC5A9, PSD2, CCDC110, FAR2, PRPF39, IZUMO1, DLGAP5, CPAP, SPDEF, CEP131, CHRNA2, ARMC9, MAG, KMO, THSD4, GINS3, NRG1, FITM1, MIOX, CKB, IGFBP3, ROR2, CSMD1, GPX2, SALL4, RGS10, KATNIP, HDC, WIPF3, CTSK, LZTS1, PAQR8, TEKT2, SCGB3A2, TCN1, TIPE1, GRK4, PADI2, SLAMF7, SLC14A2, MS4A2, SLAMF8, ANKRD22, SMKR1, TFAP2C, TMEM132C, SRD5A2, NPAS2, BMP6, ATL1, PLK3, CFAP58, TSPAN33, MORN1, TTC36, PASK, MVB12B, SPON1, KLHL5, CHI3L2, DYNC2I1, C20orf173, ATP12A, PDE1A, CADPS, SPARC, NREP, SEMA3E, BPIFB2, INSM1, SERPINB11, MIS18BP1, ACKR1, ITGB4, SYT9, PDIA4, ALOX15B, PI3, CCK, DKK3, LGALS14, TWIST2, ZNF695, CD163, CCDC88C, LRR1, COL4A4, SOD2, GLB1L2, GAS7, COL4A3, MTERF2, NXF3, PPP1R1A, GPNMB, PHLDA3, ACP5, PTPRQ, F2R, DAPP1, PTGES, ANKRD1, CAPN8, PLEKHG6, SWT1, CCDC13, PLCH2, KCNH8, ANKRD26, FSD1L, NOTCH4, SMIM12, FERMT3, TRIM29, SLCO4A1, FNBP1L, FASTKD1, FBN2, ALKAL1, KATNAL1, RHBG, APOE, LGR6, ITGAX, PIK3C2G, SIPA1L2, CA2, G0S2, NUDT19, C2CD4C, HPSE2, MAPK8IP1, ITGA7, MYOT, SCGB1A1, VWA3A, FAM181B, GFRA3, DGKE, COTL1, LRCOL1, CAPN6, CDKN1A, OLFML3, ZNF683, TRAF3, COL6A3, TMPRSS9, ANGPTL8, CBY3, ISG20, TAGLN, ANO9, CCL24, C10orf95, HMOX1, ZBTB12, CD5, TMEM254, CDH19, RIIAD1, MSC, PYCARD, L1CAM, FAM187B, PDCD1LG2, PIM2, PIEZO2, PLPPR3, CCL8, CFAP298, SEL1L3, PIBF1, SOAT2, NGFR, MUC13, CNTN2, SMTN, ZMYND12, RARRES1, EFS, TRPC3, EPN3, OGN, TSPAN1, CRTAC1, PITX1, NLRC3, CDC25A, RAB40A, KLHDC7A, GXYLT1, STYK1, SCGB3A1, CMYA5, SMARCA1, NRTN, PPP4R4, ENHO, PARM1, SLC2A1, SLC47A2, SLC6A14, SLC45A4, SLC35F4, CD40LG, NHS, SGCA, DRD2, NELL1, IGSF22, HCK, CCL19, RGS16, ZNF138, OLFM4, TMEM61, CTH, RGN, LGALS3, PLCE1, PRRX2, SULT1C4, TF, COL3A1, SCD, ACTG2, RUNX1, FRZB, PARP16, PARVG, MNMIP1, CLIC6, PIPOX, GARIN2, MYH11, CYB561A3, MVK, DDN, MS4A1, LRATD1, STPG1, SMIM31, ANKRD33B, TNNI1, CACNA2D2, ABI3BP, KCNJ2, JPH2, LAT2, LRP8, CALCA, MT1X, MYOM1, NHLRC4, VILL, UBD, LY6D, S100A9, NALF2, FGGY, OXT, CEP162, SPIRE2, VSIG8, THBS4, FAM135A, TRIM47, CEP120
